Gene lists read by software from the paper's tables and supplementary files (Rummagene). Names were converted to human gene symbols, whatever the organism studied; row order is not kept.

Genes (1571): CNIH2, TDG, RPS6KA3, SPAG5, TUBB2A, RRAS, RPL31, TMC8, GRIK1, ZPR1, TRIM25, DUSP22, WNT11, CCL21, UTP6, ELK1, CCNA2, PSMD1, KDR, PHKA2, TAF12, B4GALT5, TNF, ARF1, SNRPB, MCRIP1, KIF26A, CD180, HSPA1L, SLC7A9, PATL2, F10, NT5C1A, ATP1A2, INF2, CASP8, TMPRSS11F, IL23R, SULT1A3, COQ2, SLC12A3, TRPM3, LEP, BCAR3, CYC1, RAC3, APP, HNF4A, SOCS3, ATP5MG, LCE1A, MOB4, SLC34A1, PSMC3, OAZ1, VIP, FGFR2, SECISBP2, VWF, NME2, DRD4, KIF2A, WASL, CORT, BLM, C1QBP, ANAPC10, H4C15, RPS4Y1, SERPINF2, PRKAR1A, MYO1G, PROM1, KCNA10, TACR2, APOC3, GRK2, ARHGAP44, PYCARD, PDLIM7, GRB2, IL6, GYS2, FGF18, TNFRSF1B, RERE, SLIRP, CSNK2B, LAMP2, TMEM235, AGTR1, NCOA2, AVPI1, TNFAIP3, STXBP2, NDUFAF2, TNFSF9, LURAP1, LEPR, ACOT8, CRP, B3GNT4, H2BC9, COG6, IFI16, PCP4, ELOA, EBNA1BP2, AQP3, MGLL, AGR2, CORO1C, KIT, SNAI2, MAPK10, ZNF277, ESPL1, NOG, CNOT2, ETV2, HRG, APH1A, AXL, ATP4B, NSMF, ADAMTS2, GPSM3, PYM1, PLA2G12A, TRAF6, CHMP4C, GCLC, SYT6, EID2, AKAP5, MRPS16, EDN3, ZNF488, PMF1, F2RL1, E4F1, TIAL1, MARCKS, CD68, ENOSF1, TP53INP2, NUP43, ZDHHC8, SYTL1, IRF7, FYCO1, HMGA1, CYP1A1, MAP3K10, SIRT1, ZDHHC22, SLC20A2, SLC9A1, AKAP10, PSMA6, ABHD14B, FCN1, CIB2, PRKACA, VAV1, ABHD10, CBLL1, LMNA, OR8S1, WWOX, PSMB3, CEP120, STX7, KLF6, CDC6, SLN, SKP1, BBS10, SASH3, PRKD1, ERCC4, IKBKB, LIG4, LTF, ANK3, ZNRF3, CA9, CPSF3, AARS2, GBX2, PTPRK, CAMK1, OR7G1, PPIB, CCKBR, PKD1, PHETA1, CIB1, NPRL3, GLI3, PHOX2B, ALB, LONP1, IFNAR2, VTN, FANCF, PRPF31, SPEF2, BORA, ZNF148, SLC26A6, CCNB2, HLA-DRB1, SDR16C5, GRIK4, TYMS, PRDM2, GPR6, RET, ACACA, ADI1, DOCK3, NPPB, INPP5D, RBBP7, ARHGEF2, FBXO5, SLC4A4, KDM4A, PITPNM1, CHEK1, MAPK8IP3, CS, IL20, IGF1, DEFA1B, HES1, HOXA2, ZNF675, ENPP2, DPP4, WTAP, HADH, ABCA12, AKAP6, HSPA5, PPARGC1A, ABT1, CSK, GSTP1, RPS6KA4, H2BC14, PRKCZ, EIF2S1, CDC14A, UBE2L3, PGLYRP3, LCE3D, ATP2B2, GNGT1, CFI, TMEM102, BUB3, NOS2, RPS24, ATP5F1B, CTLA4, FOXN3, NOX4, CHRNA1, UBC, RANBP1, KCNK5, CDC50B, ABCA1, REL, TSSK6, SNX6, DDR2, NRG2, TYRO3, CDC27, FLT1, VDR, ROCK2, CYLD, GNAS, SUMO1, BAIAP2L1, ARHGEF19, MUL1, NAP1L5, GPM6A, EGF, HAUS3, PLA2G10, CREB1, ITGAV, CYP2B6, NRG1, ADAM22, ECT2, NFE2L2, JAK3, PIK3R2, ZSCAN4, HPCAL4, CALCRL, CHMP3, CRHR2, KIF1C, RAB4B, UQCRFS1, PGLYRP2, EFR3A, SMURF1, PODXL, PRKCG, ASPH, INHA, ANKH, IL12RB1, SCMH1, PSME3, AFAP1L2, EYA3, KLHL41, SMTNL1, ADH4, LHX2, PSMA7, EDEM3, DLG5, CACNA1E, BCL2L13, HNRNPM, ACACB, SOX9, ACE, COL6A1, TRAF4, CD27, GATA2, KPTN, SMAD3, SRD5A1, POLR1G, TNFRSF14, NPSR1, BTD, PTS, INS, ALOX12, IDH1, SPHK1, L3MBTL2, PIK3CA, PECAM1, KCNC2, DLG1, MMUT, TICAM2, SPTSSB, HEXB, NFIB, LUM, IFT38, EZR, MDK, KLHL17, GRPR, NFRKB, HIP1R, DPP6, RGS2, PLCE1, STXBP1, B4GALNT1, MARCKSL1, RASSF5, SIN3B, ACE2, SIX1, COX15, POLR2F, SHMT1, CSF1R, CEP192, PTP4A1, ITGA8, TTK, VAMP1, INTS9, B9D1, MRPL58, CSN3, PCDH18, ADD1, HABP4, SMG1, KLHDC7A, SLC4A11, CCNE1, RAD1, SLC46A1, CASK, PAPSS1, DUSP1, AKAP4, HOXA5, LIPT2, MDM4, FOXA1, EIF2AK4, AP5S1, H4C4, IGF2BP1, PSMD8, CACNB3, MMP2, ARHGAP28, DEFA6, CTNNB1, DLL4, ZFAND5, HAX1, NCKAP1L, SNAP25, BMP7, AP2B1, RPS15, CYP39A1, CXCL12, PSMD14, PDK1, PLCB1, GSDMD, COL8A1, LACRT, RND3, CLDN8, EMC9, ACER3, COL4A1, MICU1, HCRTR1, PAXX, RGS19, PTGS2, MAP2K5, C3, F2, GATA6, SLCO2B1, OSM, RARA, THBD, NR5A1, CDHR2, LAMB2, ROPN1L, RPS17, AP3S2, RPL7, BTLA, AXIN1, KLB, EIF4EBP2, NKX6-1, FOXC1, ARHGAP4, CLIC3, CHMP4A, KCNH8, MYDGF, FGF19, PIK3CB, WNT10B, TNN, H2AC13, FABP4, HCN2, MLN, DCN, CALM1, NUP54, SPAM1, GSK3B, CLEC10A, TOMM20, PIM1, EFNA1, SCD5, BANF1, RNF111, CCR5, MAPK1, THTPA, ATP5MC3, GRIN2A, SNRPF, CAMK2D, SIAH3, EGLN3, TICRR, EIF3J, BCL2L10, MRPL2, ELOVL1, PNN, SYNGR3, LRRK2, CDC42EP2, CELF1, WNT5A, IMMP2L, IFT57, PDSS2, TRPC4, PAK3, SNRPN, TCAP, IFT20, THOC1, SLC22A6, CHRNA7, FLT3LG, AURKA, LZTS2, MED4, LHX3, ZRANB1, GABRB3, UTS2, PLCG2, CLU, TRNT1, TFAP2C, IL1B, OGG1, MYO5A, USP28, CX3CR1, IFNA13, VPS13A, FAN1, DNAJA4, TFAP2B, AOC3, NMNAT1, NEDD4, ST8SIA4, PIGP, H2AZ1, CD244, RBBP8, HNRNPH1, WEE1, FOXP3, PAFAH1B1, NEUROD6, SLC34A3, TSSK2, SERPINB4, REEP4, CUL1, POLR2C, H3-4, HK1, KCNK3, RPS21, TRPC3, PLEKHA1, ORC2, ELAVL2, H3C2, P2RX4, MAP4K3, DGAT2, ELL3, EVA1B, DYRK1A, IRS2, WNT3A, OR7C2, SLC39A14, OPLAH, SLC36A3, CSF3, PLN, CEP20, SIRT5, PARK7, CLASP1, BIRC3, ALKBH3, BMP2, TOE1, SI, WHAMM, RPL29, H4C8, HAPLN2, ECI2, DAGLB, INHBA, RANBP17, DUSP10, MEF2C, SAV1, HOXA1, GPER1, KIF14, SMDT1, FGF10, SLC9C2, PSMD9, POLG, SLC30A8, ADORA2B, RBPJ, ILK, MDFI, GZMA, CD36, ADM, ATIC, CYP4F2, KIF3B, APLP2, NOD1, IRS1, HYAL2, ITGB1, SPTAN1, SLC25A17, GATA3, APCS, STXBP5L, EIF4A3, SLC3A2, TCF12, DHFR, FBN1, PIP5K1A, PMAIP1, OPN5, CCNB1, WAC, YWHAB, SERPIND1, TNFSF4, SFRP1, RPL37, ERCC1, MTMR3, LONRF1, XBP1, SLC11A1, DNMT1, PGM2, MGST2, RFWD3, KCTD13, OR8I2, HLA-F, PIK3C2G, DISP1, RAC1, ATCAY, RPL10A, EVL, FABP3, SORBS2, TBX20, YWHAG, SARM1, IFT27, TGFB2, MEIS2, ZNF335, FOXC2, EP300, GNAI2, UBE2J1, SH3GLB2, PPARA, ABL1, PIKFYVE, SEC31A, SOCS6, GPAA1, TUFM, KAT6B, EPHB2, PRKACB, AMER1, PITRM1, SLC26A7, P2RY12, PLOD1, PRPF40A, GSK3A, ADPGK, JADE3, RPL13A, NEK2, NEUROD4, SPTBN4, HAS2, STATH, PSMB2, F9, GTF2A2, NAGLU, SCT, TLE5, GUCY1B1, CD55, UBASH3B, CENPW, PTK2, PNPT1, IFNG, IGFBP2, TNP1, DMGDH, H2AC20, DNAJA3, EPHA2, AKT1, TNFRSF1A, NPAS4, SNX30, ACTN2, ARPC1B, AQP1, PTPRU, RPL14, DVL1, CASP12, PTGER4, CYP4A11, MSC, POLG2, CLN8, RASSF10, SLC6A13, KAT2B, PRKACG, SOS1, SIRT2, FGF16, OR8K5, CBFA2T2, ATP5PO, ZYX, SERPINF1, PNPLA4, NRN1L, CPA4, MRPS28, MAPK7, NTRK3, AKIRIN2, PLD6, GPR88, NEO1, PPP3CA, ZC3H13, ARHGAP21, KRT16, ABCC3, KAT2A, NLRP5, FES, TAF1A, SUV39H2, HCLS1, GRM1, SPIRE1, TSG101, RPL26L1, WNT5B, MAP4K4, PEMT, GRIA3, GDNF, CCN2, CXCR5, PARM1, TAOK1, S100B, NR1H3, GNPAT, PPP2R1A, BLK, HTRA2, RNASEL, PLAU, DMD, FZD4, KCNH6, RHBDD1, FOXJ1, CDKN2A, RND2, GAPDHS, ATP6V1E1, TLR3, CENPN, CHRNA9, BAD, OR8G5, POR, LAMA4, PBX1, CENPI, CAV1, RER1, BMPR2, SFTPD, RRAGA, EIF2AK2, TEFM, NAE1, KLRC4-KLRK1, GPX1, IFT80, SLC38A9, ANXA6, CNR1, FXR2, SNRPA, GREM1, SLC25A15, BDKRB1, IFT172, HOOK1, PLP1, AKR7A2, PRDM6, CEP63, NAMPT, RAPGEF4, DDX52, ATP8B1, DDIT3, SDC3, FKBP1A, FARP2, SOX11, CFH, SHC1, RNASE9, TBK1, DOCK6, CTH, CNOT4, MMRN1, ALDH1A2, ATP6V1E2, ITGAE, PTEN, APOBEC2, CSF2, VPS13D, C4B, RAB1A, SFRP2, WNT1, MYF6, OR2M3, BMP6, ID2, CATSPERD, GART, CDK7, HSPA1A, TRPC1, TRAF2, GHRL, CKAP5, WNT3, RAB21, DNAAF19, PPP5C, TUBA1A, MYOCD, SDHD, CHMP7, TRPV2, PGGHG, ACTG1, LAT, B2M, SMPD4, MRPL21, PSME4, CDHR5, INPP5J, EDN1, NKX2-8, ALYREF, TCP1, NEU2, GCAT, MEGF11, PDCD6, DNAJA1, SLC6A18, AHCTF1, APLP1, BRSK2, APH1B, CX3CL1, OPN1MW, WASHC5, MTRFR, RPL23A, LRSAM1, MDH2, PNPO, ARFGAP1, DERL1, ITGB3, EDAR, NLGN1, RICTOR, SLC12A5, ADNP, PTPRN, RAB3B, SERPINE2, EXOC3, ACVR1B, GPR119, NPPC, PRDM14, BAIAP2L2, SOCS5, RBM12, SLC22A5, TEX14, CACTIN, DNAAF6, BRD4, BAP1, CAMK2G, ACOD1, ARHGAP1, ATM, MTHFD2L, NRAS, PCOLCE, ZNF606, FGF13, FOXA3, CD24, CIITA, MAP2K2, JUNB, PTPRF, NT5E, MCF2, NDUFS1, PDGFB, ETNK2, NUP85, GJA1, RBM18, IL21, COLGALT2, ITPR3, TAF13, ARFGAP2, H2BW1, IFNA16, ROR2, CHD7, KCNH4, MICALL2, SLC20A1, HIF1A, PIP5K1C, PDE4DIP, HLA-DQA1, DNM2, SLC9A7, SETDB1, IFNW1, SLC7A11, SLC11A2, GDI1, CLIP1, ZNF268, SLC30A7, PAX5, GET3, SYT11, AHR, MMS19, CYB5R2, BMP10, ATP6V1H, CCL7, DDX39B, FANCL, RAG1, ZC3HAV1, RIOK1, NRF1, CARD11, TBX6, IFNA2, HLA-A, SLC9D1, TPGS1, AGPAT4, CLIC2, STAB2, HSP90AA1, DMBT1, MAP1LC3B, MYBPC3, APOA1, TTYH3, MPDZ, GPHRB, C5AR2, SNCA, DAO, TPM1, DCX, MAP1B, SEC24B, GOT1L1, GLUL, OGT, YWHAQ, HNRNPD, DDO, POLE3, AFAP1, RBBP6, MUC5AC, PAM16, GUCA1C, PIK3C2B, ZNF510, CEP78, SMAD2, PLBD2, SLC25A31, CCNC, NT5C3A, CXCR3, CTDSP1, PLA2G4D, RYR2, USP14, BCL2, IL1A, SOBP, RAP2C, UBA52, GLMN, GATA5, MBNL1, SKI, TOB2, CDKN1B, PGAP2, PXDC1, ADCYAP1R1, ANXA1, PPP1R15B, DERL3, SMO, SNAPIN, ATP6V1B1, RANBP6, AQP5, ALDH1A3, CD34, NOC2L, URI1, TAF6, RPH3AL, CLCN1, IL12B, PPP1R3F, GTF2H4, LSM14A, CLCN7, TMC2, BUD31, EIF6, MAPK3, MTOR, ERN1, MT3, TEN1, RPS12, SRF, AURKAIP1, POU1F1, UPF1, LRP5, KCND3, FAF2, PI4KA, PKD2, EGFR, RPGRIP1L, RAB10, RSF1, TEKT2, TRPV4, REP15, ZAP70, SGK2, TRDN, VNN1, GSN, AMFR, SLU7, HNRNPU, FHL2, HTT, AFG3L2, CXCL3, RTN4, CNN2, CDK12, PPARGC1B, PDE6A, ISYNA1, USH1C, CUEDC2, CEPT1, VSNL1, ALG11, SETD4, PTBP1, WBP4, CXCL6, ANAPC11, XPA, AQP2, H2BC21, IREB2, KCNJ6, ADAMTS13, MTAP, GNG13, TGFB3, DMAP1, TRPM4, DISC1, SNRPE, ZNF580, DYNC2H1, COL7A1, PREX2, ARHGEF15, MGST1, HLA-C, GP6, CELSR1, ATOH1, NEK7, PANK2, TESC, OR6T1, ADRA2A, XPNPEP1, MKKS, ABCA6, ABL2, PSMD4, PLCB4, JPH2, GPCPD1, AKTIP, BIRC2, PEX3, DGKD, CLDN12, PKD1L1, HAND1, ICA1, RAB11FIP3, IFT52, EIF3D, GIPC1, TUBB6, ASIC3, PSMD7, PCBP2, DACT2, LAMA3, APOD, SLC7A8, SLIT2, THBS4, TTYH1, EPOR, TNFAIP1, NPC1L1, AP2M1, ATP8A1, SLC4A9, UTP14C, SLC16A3, TAF7, PKP2, RPUSD1, USP31, PRKCQ, TOPORS, TMEM59, SPTBN1, WWC1, XCR1, EZH1, MASTL, ELMO2, PSMB8, VPS41, CCL4, RINL, EPHA6, NCKAP1, IL13, APOC1, DMXL2, PRICKLE2, IGSF9B, TRIM21, NONO, ESR2, DDX3X, IRF6, BET1L, PPFIA3, UQCRC1, MCUB, ATP5F1C, KRTAP10-2, EBI3, MID1, PSEN1, CCNL2, MAP1LC3A, IL17RB, NSMCE2, RPS6, APOB, SRC, ADAM10, FPR1, BTG2, CWH43, P2RY11, HDAC8, THEMIS2, VMA22, PTK7, NDUFAF1, ZPBP, CDC20, AP3S1, SMG9, NIPBL, CACNG1, ZNF703, CCR2, ECE1, RETSAT, TRPT1, SLC25A42, HBEGF, HUS1B, HOXB7, ITCH, ARIH1, ELAC2, CYBA, AP2S1, PRKAA2, PDE4B, MAP3K2, THOC2, GALNT2, MTNR1B, NYX, HAGH, EEF2, PRKAG2, SKP2, MMP15, H1-0, H2BC26, EXOSC5, P2RX1, EPHA3, CACNG2, HTR2A, BMP8B, IRX5, PML, WNT7A, HK3, NMUR2, PPIA, GPD1, PIP4K2A, CYP2R1, GRIN1, LRRTM1, ABHD2, GNPDA1, HAP1, ASB3, IP6K3, HLA-DRB3, GABRG2, LGALS1, TRPS1, CLSTN2, CACNA2D3, LATS2, PTGDS, PPP1R15A, G0S2, NKX3-1, ZCCHC9, NDUFB9, CD1D, CHRNB4, NEK6, CTR9, LMX1B, CNOT10, NGF, TNNT2, RALB, NOTCH1, DRD2, CNGA2, HAVCR2, ACIN1, C2CD4A, FOXF1, RNF135, USP9X, FGF20, ATG3, ARFGAP3, SHC2, HLA-DQB1, UGT1A8, L3MBTL1, PSMB5, APOH, TAB1, GALNT13, PTPN11, SAP18, TSC2, GPC3, PTPN6, RAD50, P4HB, ENTPD5, CCL5, OPRL1, IRF2, PKM, GNG8, SLIT1, PC, CXCL11, LAMP1, USP7, RPS3, FSCN3, ATP4A, MYH3, TF, NCKIPSD, MED24, PIPOX, NSG2, FGB, UBQLN1, EMB, TNIK, CUL7, ARFRP1, LYN, CPNE5, WWTR1, NID1, ACLY, ADGRL1, SYTL2, POU3F3, PDIA6, ARSB, MORF4L1, STAT3, ADAM17, CDK5, COPS5, GCG, INSIG1, SOX17, AP4E1, RAF1, ACBD3, CAPN3, GOLPH3L, PLK1, CASP9, TFDP1, THBS1, RHOA, PRH1, CHMP5, PPP3CB, TBC1D10C, EPHA4, STAT5B, PODN, PROX1, SFXN5, TMOD3, MYO1E, FAR1, MEN1, CSPG4, UCHL5, SLC25A32, NF1, SLC17A8, DAPK3, C2CD2L, TGFBR2, LHX1, GZF1, CST4, GALP, MYBBP1A, RASL11B, SMURF2, ENTPD2, ZNHIT6, KRTAP10-5, MSTN, CATSPER4, EMP2, NACC2, SLC25A38, PSME2, LTB4R, ZFYVE9, FGF2, FMO2, BIRC7, DPYS, PLA2G4F, ACSL3, RFFL, RCVRN, CD200R1, MRPS17, CCNF, HP1BP3, RBP4, OSR2, PHACTR4, LIAS, AK4, PRKCD, SP3, PLCG1, OSBP, COL8A2, PTPRJ, HAS3, LIF, GDF7, SEMG2, TFG, ALDH5A1, CLIP2, NRP1, FLVCR1, APOA4, SHOX2, SLITRK6, MRPL27, ADRB2, RIPK1, FTHL17, PTAFR, CMA1, DVL2, ZFYVE26, CALM3, RPS11, GLRA2, PARN, UBB, NET1, PSMD13, MAP2K1, CD81, AMT, CRACR2A, KCNV1, CST9, GSC, GALNT11, CRB2, SORT1, TGFB1, ADAMTS18, ZIC3, ATP6V1D, PFAS, RPL27A, ADAMTSL1, DCTN1, GOLPH3, ATP11A, TAF10, INSR, CACNB4, COX4I1, PIK3R1, PPP1R12B, AURKB, CHST11, CUL3, JMJD6, OR1A2, CIMAP2, ANO9, NUP133, CDH1, PTGFR, NFKBIL1, FRMD4B, GPLD1, NAT10, PLA2G7, PPARG, PTPRR, GORASP1, HDAC3, MED1, RXFP2, IL17A, ISLR2, YY2, HMGCS2, TRAF3, PLD1
Column: pone.0200003.s006.txt--Unnamed_88

Genes (1520): PCNA, ARL8A, TOM1L2, CENPK, CRTC1, JPH4, GHSR, HCK, PROM1, CTNNBIP1, SLC6A16, SNRPD2, AGFG1, SKP1, PTPRJ, PYDC1, HOXD4, EIF2AK3, HIPK1, NPAS4, ULBP1, BHMT2, CCL26, QDPR, EIF4E2, AIF1, COMT, SH3BP5, ERCC1, MAPKAP1, TAF13, KCNK17, MED24, ADGRG1, THY1, CYGB, AOC2, SART3, SKIL, HEXA, NXNL1, BLNK, AP2B1, APOE, RPP30, KCNK16, EXOSC3, MRPL13, SSR3, AKT2, PLA2G12A, ERC1, GRID2, KCNG3, VCAM1, GAS6, SMARCC1, GDF5, FIGNL2, RCBTB1, EPO, C1GALT1, PLB1, BCL2, UBE2N, TEK, IFI30, ASIP, PDK4, ECE1, CLASP2, SNAP23, TIAM1, NECTIN2, UBE2V2, CD72, KANSL3, PMCH, NUDT16, TWIST1, PIP5K1C, CXCL9, DYRK2, CHRNA7, CDC42EP5, MMP20, LGALS1, GRIN2C, GAPDH, FOSL1, RICTOR, CCNQ, TCAP, MYOD1, CCL19, NUCLEOLIN, APC, OSBPL2, FKBP6, PEX3, NR2C2, AGGF1, IL23A, VIPAS39, TREM1, SNRPA1, OR2M5, CD46, MRPL49, ENY2, BACH1, POU5F1, PLP1, NEK1, GLRA2, H2BC1, TMED2, CCR5, VPS41, RRAGD, SEMA4A, INPP5K, PRKAR2B, LHX1, NKX2-2, NDUFV3, CD28, AKAP5, ABCD2, MTOR, H2BC17, EDN2, ZNF639, NSF, IFRD1, KDM6A, CD63, AK1, APPL1, TNFAIP3, KCNQ1, LMOD3, TLR2, CUL3, ROCK1, RPL30, IQGAP1, LCAT, EBI3, ADORA2B, CDKN1B, CXCL12, NUP58, ARHGAP24, OPN1LW, BMP7, PLA2G4B, FCRL6, CDK6, R3HDML, PRKACA, AKR1A1, NUP62, SLC1A4, BMP1, CLOCK, TGFB3, RIGI, PKHD1, SOX8, SHANK1, PSMA1, CTSB, ITGB1, PRKCE, CPNE1, GPX1, RPL7A, KDM5C, USP25, EDNRB, NR2F6, FGF4, PDLIM5, MAPK1, SLC10A4, CBX3, PPARD, NDUFA8, RPA2, TM7SF2, NXN, CDC23, NUP188, NTRK2, SEC13, PIGC, KHSRP, RB1, CCL21, SLC10A5, CCNH, SIX2, ESR2, RPL29, NUP98, SYTL4, BICDL1, VWF, EFCAB12, H4C12, PPP2CA, BMP4, MICU1, KCNE3, PDCD5, DLG3, APIP, GRIN3A, BCL11B, FLOT1, IL7R, KLF4, THAP7, WNT4, IFNA2, TEKT2, UBR5, AP1G1, KLHL38, SNTG2, SREBF1, HAS2, CTSA, UBL4B, KRT76, RXFP2, FOXC1, DCTN3, GNG10, KCNE1, SIPA1, TM4SF4, TP63, CDK1, UBXN1, NDRG2, SNAPC4, BTG2, NMNAT1, PTGS1, SLC3A1, DHRS3, CD38, SIRPG, GABRE, SLC25A34, CHMP2B, E2F8, USP35, CYP26A1, VEGFB, NODAL, VPS52, MTPN, CALM2, NTMT1, UGT1A3, MMP7, CALM1, ITM2C, PDGFB, NOB1, PNPLA6, SLC35A3, DRD1, IFT57, SHROOM3, CYP51A1, MAP6, SDHB, TYK2, VAMP7, OSBPL8, MUC6, LPAR3, NMB, RNF212, DEFB124, STX4, FOXO4, PKD1, CYB5R3, AP5S1, SOD1, EMC1, GRIA3, ACHE, SURF1, DDIT3, ZP3, KLB, TUBGCP3, SLC7A7, SERPINE1, ACVR1, SKP2, SIX3, EPS8L1, GCLC, BEX3, DPH6, TRPC3, GFUS, BRPF3, TEKT3, SH3GLB1, SYT4, SORT1, B2M, FAM89B, IER3, ADRB3, SEC23A, APOB, ITPR2, MYOM1, SLC6A4, PTPN6, DKC1, ATP6V1E2, NCKAP1L, OGG1, LXN, SPMIP6, AGK, SAXO1, ANXA8L1, FOXP1, MEF2C, OSR1, BCL6, WNT11, MC3R, AMOTL1, BUD13, DAPK1, NR4A1, LRTM2, ERN1, CACNA2D2, BARHL2, ISLR2, FMN2, MAP2K1, NKX2-1, PPAT, MTR, CHD6, LRRK2, MAP3K8, AZU1, KCNJ1, HES7, RAD51D, ACOX2, RACK1, PLCG2, ACTG2, FCER1G, ZNF304, PGK2, KRT77, RAC1, BRINP2, SEC22A, CXCL13, MTFR2, ARG2, SLC25A3, REM2, GSTO1, HHEX, FADD, RHOA, SLC2A9, KLC1, DRD4, ARF6, CORO1A, SPIRE1, LTA, CPXM1, RAD18, KIF18A, ROR2, HPS4, ARX, FAU, SORL1, IL6, TNFSF14, NAPA, IQCF1, DLG4, ALOXE3, UBB, PARD6A, MGST2, NR1D2, PFKFB2, MID1, ADAMTSL2, NKX2-5, FEM1C, IKZF3, TMUB1, NIPAL3, IMPDH2, DUSP1, HSP90AB1, NDEL1, OR5H14, KITLG, AVP, EPGN, USP34, FYRD1, KCNMB1, GSTA1, TBC1D7, ATP4B, PI16, UPF3A, LIPE, PTPMT1, TACR1, PSMD2, KDM5A, SKAP1, HMGA2, DDX21, DCUN1D3, NIPSNAP2, APOD, PHF1, ITGB3, ST6GALNAC2, CDK5R1, EHD4, VAMP4, SEC24C, PORCN, JPH1, IFNA8, PLCG1, ANGPT2, NOS1, TNFRSF11A, MRPL44, MCU, CSNK1G2, HMOX1, OPN1MW, PID1, PIPOX, ARRB2, HM13, MCM3AP, OR4N4, RANGAP1, SPP2, MAX, CPT1C, IST1, CAV1, CEP57, ABCC11, PRKCQ, CTHRC1, ANTXR1, MAP2K6, GABPB2, SAE1, IFNA21, ATG7, SRC, LGALS9, MCCC2, HLA-DRB1, NEUROD1, SLC1A6, RPS14, RPAIN, SLC2A1, PCLO, IFNG, KCNJ9, SOX5, KCNB2, ADAMTS6, EGFL7, FGF10, PDPK1, TRIM24, GPRC6A, ATP6V0C, PRELID1, EDN1, ARHGEF5, CCL4, MPV17L, SYN3, SNX4, CAV3, HSPH1, SNAP47, TK2, HSD17B14, IFIT2, DGKI, EIF4G1, ADAM22, SNAP25, F2R, UCKL1, MAST2, GNAI2, MAP2K7, ALAD, DLX5, PALM, MTMR4, DST, SETDB2, PARK7, TRIP11, JAML, KCNV1, FGF6, SBDS, UBE2C, H2BC21, ECM2, ZNF16, MRPL39, ACSF3, PLPP2, GRIN1, POLR1A, RELN, SLC1A3, PGM3, TNNC1, SLC5A7, MYF6, OSBPL1A, GNG2, TNNT1, GCSH, SYTL2, CMA1, AGTR2, NLRP6, AHR, DNAJA1, LAMTOR3, XCR1, FOXP3, KCNIP4, LGALS3, EFNB2, MECP2, BTRC, SYNJ1, S100G, SCN9A, KCNT1, NOA1, UPF1, PKLR, COL1A1, CFAP263, OR1M1, SFTPA1, MARCO, MAP3K1, NPY1R, HLA-DRA, FCER1A, PSMB1, WNT9B, TGFB2, PDGFRB, DHFR, NUS1, TERF1, HAND2, EZH2, NMT1, TLE5, RAF1, ALDH1A3, ITPR1, SYT6, ATP2B4, AGBL4, TP73, SRSF7, H2AC18, PHOX2B, ST8SIA3, SEMA3A, WASHC2C, IGF1, NEBL, NFATC2, HDAC2, NUP210, SOS1, GAR1, SLC22A12, PSMA4, RAB35, CCL4L1, MCRS1, BMP2, H4C5, CER1, DAPK3, CREB3L1, TOR1A, RGS4, RFC1, DCDC2, CSDC2, RBFOX1, RAP2C, DLD, H3C1, MC4R, POLR3B, GATA1, SERPINA1, NLGN2, GUCY1A2, TBC1D1, DHX57, DMPK, SNAI2, ARID1A, SETMAR, NPFF, RELA, CD226, STK4, PHB2, NFKBIA, OTUD6A, TCF7L2, CALB1, KLHL17, RARRES2, PAOX, UBE2D1, UBE2G2, GIT1, HCN1, MAN2A1, VPS33B, UNC13B, PML, IRX1, SOBP, PDE4B, PSPC1, UCN, ZPR1, EPHA2, DLK2, CSF3, HRH1, CAMK2A, SETD4, ADM, NLGN1, EFNA5, EPB41L3, HLX, PCGF2, NOL3, TRIP6, RPL32, HMBS, AIFM1, SLC4A7, CHRNA1, SOX9, DCSTAMP, MAPK7, CLTCL1, GATA4, NTS, AMER2, SOX18, TAOK1, CD24, KRT14, DNER, HEATR9, C2CD4A, SMAD2, ATP9B, PLXNA1, ANAPC2, TNP1, CHGA, STAT5A, MASP1, MAD2L2, TRIB3, PRKDC, RPL13A, PIMREG, IZUMO1, GHRL, UBE3A, WDR43, DPPA3, IRF8, F3, RAG1, OR9G4, PDK1, FZD2, IFT74, POLR3G, CREM, FADS1, HADHA, OXSM, JPH3, ARAP1, PRKAR1B, C2CD4D, NDUFC1, TPT1, FOXM1, TBXT, CDK9, BCL11A, SORBS1, DENND1B, TTC7A, PDZD7, POLA1, CASP9, G6PC1, SNX3, SMPD1, PTEN, ADRA2B, PSMD10, SORBS3, KIF14, HLA-E, TLR7, RPS6, DHX38, TNFSF10, CEP126, ZIC1, PEX5, CCSAP, IL2RG, STXBP2, RDX, ERRFI1, POLR2D, ALDOB, PRKX, SLC33A2, CHUK, ERCC8, RDH12, CSNK1D, MED18, GCDH, SLC22A8, MAFG, WNT5A, CDC42EP3, SSTR1, H3C3, TUBB, SLC9A1, RPA4, MYL12B, YEATS2, HDAC10, TSC1, UNC13A, CHAT, CCL22, MYO1E, IRAG2, LOC102724197, CALM3, RBM17, RAPGEF2, TUT4, TUBA4B, SPACA3, KLHL21, RAN, CENPT, CELSR2, SPI1, COL13A1, ZFP42, G3BP2, RASSF9, CAPZB, IL24, HPRT1, SRGAP1, NR2C1, SCX, LPL, FGF14, CYP4F2, LRRC7, ANXA1, PTPRN2, SS18L1, SPTA1, YWHAQ, RGPD8, SRF, AGXT2, CFI, FOXA3, DOCK2, EP300, OPRL1, GSG1L, CEBPA, FAP, SMAD5, RPS20, LRRTM1, PLPP3, APBB1, TACR2, SAMM50, CPSF2, STYX, ADCYAP1R1, PF4V1, MACROH2A1, GLRA1, F2RL1, PNPLA8, SUGP1, IFT122, PIK3C2A, TFAP4, GLDN, GLI2, NOX1, CHRNB2, MTHFD2, TULP3, PEMT, FAS, THRA, FGFR4, MYLK2, FOXN2, ARG1, PRPS1, TLR6, CEP350, STAU1, ALKBH1, CENPA, CYP17A1, DTD2, PLEKHG5, RBM5, TRIM67, RDH10, TRIO, RASD2, ADAM2, PLOD3, NKAP, SOCS7, NDUFA7, HOXA7, SPPL3, PRDX5, LCE2D, DGAT2, CACNA1I, CPAMD8, UGT2A1, CFP, TNFRSF12A, ATG13, RIPK1, GSTO2, ACKR3, EXOC1, TUBAL3, CEP43, S1PR1, PRKACG, PSMB9, SV2A, POLR2F, GEMIN8, BIN3, CXCR4, EI24, FKBP1B, MAP2K2, CITED1, P2RX5, TAF1B, DNAJC5, TTN, SLC22A1, CAPN3, CTNNA2, DAZL, CCNA1, RRN3, F2RL3, CHIA, CRK, SGO2, HCLS1, WBP2, CKLF, FZD9, NDE1, PLIN5, DHRS9, NCAPH, KAT2A, MADCAM1, COX15, H4C8, SIRT1, CNGA4, CEACAM1, STARD9, CCL3L3, HNRNPK, GAS2L3, TOP2B, OCRL, MUC20, IL17RB, RYR3, FGF1, RNF146, MED26, SIRT4, APOA1, SHROOM4, ANO7, PSMA3, DNAJC6, TEX14, SCAF1, MID2, TONSL, SLC8A1, METTL2A, WNT3A, RIMS1, FRZB, CXCL8, DNAH6, EID1, CTSO, MYC, CASP8, VAMP1, EREG, CHD7, SH3GL2, TCTN1, SCN8A, FAIM2, BTK, KDM1A, HCRTR2, ATP6V0D1, PLA2G3, ATP5IF1, CCL11, FPGS, WASF1, BCL2L2, OR4D5, TPGS1, RGPD1, CSK, DYNLT3, OTX1, ARF4, VPS37C, MCHR1, BIN1, EIF3E, GUCY1A1, EIF2AK4, TTK, RSU1, CCNL1, PI4K2A, GAL, TLCD3B, ABCF3, PIK3R1, ING5, PTPRZ1, PRSS21, ITGA5, AFAP1L2, SCARB1, PSMB8, LPAR2, PAX6, AP3D1, IFNA17, FDX1, STX2, HOGA1, POLR2B, FOLR1, UBE2Q1, OXT, HELB, NUP43, RPA1, SOX11, CASP3, CLMN, FOXJ1, TRAF6, CACNB1, LHX3, KLRC4-KLRK1, DNM3, APOBEC3D, ADIPOQ, ABCA10, SPTBN5, CCNB1, UQCRB, RPL34, ABCA7, TMBIM4, FAF1, PDGFRA, SPHK1, ILK, LEP, RRH, CARNS1, HSD11B1, TYW1, METTL21A, HNRNPC, SMC1A, CLK2, GPR132, TUB, F11R, LGMN, MRPL52, TRAK2, TDP2, THBS1, BMP6, NOS3, MSX2, WDR82, XCL1, ETS1, PICALM, SRD5A1, MRPS16, GALT, ACOD1, GLYAT, KRT7, MAPK8IP1, PSMC6, COPA, PCTP, NDUFS7, SLC17A5, TSG101, EYA2, MMP10, KCNE2, BRDT, OGDH, WRNIP1, LGI4, DUSP22, DNAAF6, TNFRSF10D, FSCN1, KRT8, SNN, RORB, DSCAM, HNRNPF, AGER, IL1B, BCL2L1, NSUN4, MVB12A, CD44, UCP2, PDIA2, TAMM41, CPLX2, TRAF2, CD74, CYP27B1, RPS13, IGF2, RPS23, JAG1, MRPS25, ITIH2, CHPF, SKA2, ZFAND5, ANXA9, NFAM1, MTNR1B, FGG, STOML2, ADAM9, HMGN5, PYCARD, NR4A3, INHA, ADAR, TP53, GPM6A, SMG8, PPP1R15A, SCD, CAMK2G, PLXNA3, RNF169, DCX, DHCR7, JMJD6, C1QTNF2, NRG1, SEMA3F, IFNA16, GJD3, SYK, ISL1, IKZF1, GSK3A, ATP6V0E1, TRIB1, SAA1, MPDZ, HOMER3, RHOT2, CYB5R2, RACGAP1, KCNJ13, PAX5, SLC52A3, HSPD1, PLA2G2A, FZD4, AP4B1, SMARCA2, ZW10, HDAC1, KEAP1, CDK5, KCNN1, PIF1, TGFB1, MAPK8IP2, GABBR1, BTC, CHSY1, EZR, SERPINA5, C8G, IGFBP5, RORA, IL27RA, GRB2, SLC5A6, MGME1, PEX11A, ATF5, MDK, FNDC3A, WNT7A, MEGF8, CLVS1, H2AJ, SCAMP5, INS, RCC1, AKAP17A, CNP, LIN28A, POLR2M, OGN, WNT6, DAGLB, ZNF784, CR2, CTTN, CPB2, DYNC2I2, ORM2, S1PR2, UCP1, HPGDS, MTM1, IGSF5, NDUFB3, TSC2, FITM2, DRD2, APAF1, PLD4, NEDD4, LIN7C, RBM14, GAMT, SLC6A8, PER3, ABCB1, SLC4A4, TPI1, NR1H3, RASGRF1, GOLPH3, COPS2, KCNK5, RPS7, LHCGR, SLC17A4, APOBEC3G, MYH9, PRELID3A, KNSTRN, SEMA4C, CACNA1H, TCIM, MUSK, NR5A2, MAS1, PLA2G1B, NAT16, MEF2A, HOXB3, WNT7B, TNF, ATOH1, PGLYRP4, TGFA, SCYL1, SCN3A, PDSS1, NUP214, HYAL3, ITGA6, KCNS1, MT3, IL1RAPL1, PHETA2, FGF8, MACF1, TBX20, VSIR, HTR1E, HAPLN1, OR5D16, MLST8, H4C15, LYPLA1, H4C9, PKD1L1, C5AR1, CCL15, KIF23, EDAR, TMEM237, SLC5A1, GPC4, BAX, NR1H4, GATA2, RPS27A, DROSHA, ASS1, MICALL2, HNRNPLL, ACOT13, ULK1, SRI, PSMD9, ATP5F1C, SLC38A2, CISD1, RASAL3, CRHR2, UFSP2, CYFIP1, TRPM4, RPL6, NSD2, ARRB1, NME8, TEN1, OR4D2, CHKA, SKOR2, TICAM1, B3GNT7, MEN1, RAB5A, DCTN2, RARA, RCC2, STUB1, E2F5, CLDN2, NOTCH4, NDUFB8, SFRP1, TUBGCP5, PSMB10, FERMT3, IRF7, AAK1, KIF20B, INSR, STAT5B, SLC35A2, VCPKMT, SLC11A1, GSK3B, HK3, DLX1, CRHBP, RFX3, TCF3, PTGS2, ST3GAL3, CEBPG, PRDX3, NECTIN3, CCK, HGF, PUS3, RLIM, MAPK9, TBX3, TCP1, MED1, HEXB, FOXO3, DCLRE1A, ZNF513, MARK2, GTF2A1, HPN, BIRC7, MCL1, CYP2J2, NDUFB9, RIPK2, SLC26A3, ANO2, MAD2L1, TWF2, ITGA4, RGCC, CCNC, ICAM3, NDUFA13, CEP250, TKFC, NCOR1, PRKAR1A, FGFR3, SMAD6, CXCR3, PREX1, CSTF3, PTPN1, PPID, VAV3, DVL1, PDK2, KAT6A, RAP2B, NAMPT, MSTN, PRKAA1, SLC4A1, GRK7, ANXA5, ERBIN, OR4A16, PENK, SRGAP2C, IL27, NABP1, PLN, ADCY7, NF1, CASP7, GRIK5, ABR, PDCD11, SCN4B, PAFAH2, RAPGEF3, PEX19, RPL37A, PPP4C, TENM2, CTDNEP1, STMN2, HSPA1B, FLRT2, CCL2, ECHS1, CEBPB, U2AF1, BARHL1, CLEC4A, PI4KA, PCCA, TARBP2, PSMD8, ARSA, G6PD, CTBP1, HBZ, ARHGAP25, CTC1, PPP1CC, AVPR2, PIK3R5, ELOVL4, NEK2, UBA52, GPRC5A, PSMB3, IFNA1, DACT1, C1QTNF1, MRPS23, NFE2L2, GLI3, ATP8B1, NACC2, SNW1, UBQLN1, ARID2, RIMS2, GOPC, SERINC2, TRIM28, ANAPC5, CNTN1, MAP3K9, NOTCH1, NSG2, GMIP, AP2M1, CRACR2A, CDH13, LRP1, FUT7, RFFL, MSN, PTK2B, LEF1, SLCO1B1, CD2, VPS4A, DPAGT1, CAMK1D, MBD2, ATP6V0A2, TAF9B, PSRC1, GNAI3, CRBN, LHX5, KCNIP2, RPL27A, YWHAE
Column: pone.0200003.s006.txt--Unnamed_89

Paper: PMC6049916 (part 31 of 145)
